Gene lists read by software from the paper's tables and supplementary files (Rummagene). Names were converted to human gene symbols, whatever the organism studied; row order is not kept.

Genes (7): GBF1, XRRA1, TCF7L2, ANK1, AASDHPPT, CASKIN1, FNDC3B
Column: v1.xml-Table_2-Gene

Paper: PMC11514227
